Paper: PMC12381704
Gene lists read by software from the paper's tables and supplementary files (Rummagene). Names were converted to human gene symbols, whatever the organism studied; row order is not kept.

Column: pc5c00029_si_001.pdf-4-C17
Genes (6): C5 C4A C6 C12orf57 C3 C2
